Paper: PMC9792365 (part 1 of 3)
Source: Rummagene, which extracts columns of genes from supplementary tables. Genes are given as human symbols even where the study used another organism, and not in the table's order.

Column: main.nxml--Protein_symbol
Caption: downregulated proteins to unravel key functional modules using the STRING functional protein association network (**4**)  List of differentially expressed mitochondrial RPsMRPS21MRPS24MRPL28MRPL23MRPL13MRPL21MRPS34MRPS9MRPL41MRPS16MRPS7MRPL3MRPS25MRPL24MRPS10MRPS31MRPS35MRPS22MRPL42MRPL47MRPL49MRPL19MRPL37MRPL53MRPL44MRPL1MRPS27MRPS18BMRPS15MRPS23MRPL16MRPS6MRPL50MRPL30MRPL45MRPS33MRPL20MRPL10MRPL38MRPS28MRPL46MRPL40MRPS30MRPL17MRPL52MRPL27MRPL11MRPL22MRPL14MRPL39MRPL4
Genes (51): MRPL1, MRPL10, MRPL11, MRPL13, MRPL14, MRPL16, MRPL17, MRPL19, MRPL20, MRPL21, MRPL22, MRPL23, MRPL24, MRPL27, MRPL28, MRPL3, MRPL30, MRPL37, MRPL38, MRPL39, MRPL4, MRPL40, MRPL41, MRPL42, MRPL44, MRPL45, MRPL46, MRPL47, MRPL49, MRPL50, MRPL52, MRPL53, MRPS10, MRPS15, MRPS16, MRPS18B, MRPS21, MRPS22, MRPS23, MRPS24, MRPS25, MRPS27, MRPS28, MRPS30, MRPS31, MRPS33, MRPS34, MRPS35, MRPS6, MRPS7, MRPS9

Column: mmc9.docx-1-Protein_symbol
Caption: Supplemental Tables S1–S9
Genes (48): AHCYL2, CAAP1, CALCOCO2, CD63, CPNE9, CRP, DTD1, ELAPOR2, ELAVL2, EMILIN3, GNG5, H2AX, LNPEP, LUC7L2, MCEE, MOB3B, MRPL13, MRPL21, MRPL28, MRPL3, MRPL37, MRPL41, MRPS10, MRPS21, MRPS24, MRPS25, MRPS34, MRPS9, MT1F, MT2A, NXT1, PCNP, PLIN4, PTMA, RAB8B, RTL8C, SAA1, SDC4, SERF2, SFT2D2, SGSM3, SLC25A16, SLC29A1, SLC6A3, SMAD4, SRP14, TPD52L2, TPM4

Column: mmc9.docx-2-Protein_symbol
Caption: Supplemental Tables S1–S9
Genes (49): ACSL4, AHCYL2, AKAP8L, AKTIP, CAAP1, CALCOCO2, CD63, CDH10, CPNE9, EIF2B5, EIF4B, EIF5B, ELAPOR2, ELAVL2, ELAVL4, EMILIN3, ERBB4, GET4, GPAA1, GSPT1, LNPEP, LUC7L2, MCEE, MED28, MRPL13, MRPL16, MRPL28, MRPL3, MRPL37, MRPL38, MRPS24, MRPS9, MT1F, NIPBL, NXT1, PCNP, POLDIP2, RAB8B, RTL8C, SAA1, SDC4, SERF2, SLC25A16, SLC29A1, TIMM23B, TMEM33, TPD52L2, VAPA, ZDHHC17

Column: mmc9.docx-4-Protein_symbol
Caption: Supplemental Tables S1–S9
Genes (17): RPL10A, RPL11, RPL30, RPL35, RPL36AL, RPL37A, RPL38, RPL9, RPLP0, RPLP1, RPLP2, RPS12, RPS14, RPS20, RPS27L, RPS28, RPSA

Column: mmc9.docx-5-Protein_symbol
Caption: Supplemental Tables S1–S9
Genes (25): MRPL1, MRPL10, MRPL11, MRPL13, MRPL14, MRPL16, MRPL17, MRPL19, MRPL20, MRPL21, MRPL22, MRPL23, MRPL24, MRPL27, MRPL28, MRPL3, MRPL30, MRPL4, MRPS10, MRPS15, MRPS16, MRPS21, MRPS6, MRPS7, MRPS9

Column: mmc9.docx-9-Unnamed_0
Caption: Supplemental Tables S1–S9
Genes (20): GRIA1, GRIA2, GRIA3, GRIA4, GRID1, GRID2, GRIK2, GRIK3, GRIN1, GRIN2A, GRIN2B, GRIN2D, GRIP1, GRM1, GRM2, GRM3, GRM4, GRM5, GRM7, GRM8

Column: mmc3.xlsx-Sheet1-M1
Caption: Supplemental Data S3
Genes (1708): AARS1, ABCB1, ABCB10, ABCB6, ABCC8, ABCD3, ABCE1, ABCF1, ABCF2, ABCF3, ABCG1, ABHD16A, ABHD17A, ABHD17C, ABI1, ABI2, ABL1, ABL2, ABRACL, ABTB2, ACAD8, ACAP3, ACE, ACOT2, ACOT8, ACOX3, ACP1, ACP6, ACSL1, ACSS2, ACTA2, ACTBL2, ACTN1, ACTN2, ACTN4, ACTR2, ACTR3, ACTR3B, ACVR1, ACVR1C, ACYP2, ADA, ADAM23, ADAP1, ADCY1, ADCY5, ADCY9, ADD2, ADGRB1, ADGRL1, ADGRL2, ADGRL3, ADIPOR1, ADISSP, ADK, ADORA1, AFG2A, AGAP2, AGFG2, AGK, AGPAT1, AGPAT5, AHCY, AIDA, AIP, AK3, AKAP1, AKAP10, AKAP13, AKAP19, AKR1B1, AKR1C2, ALDH1B1, ALDH3A2, ALDOC, ALG11, ALG5, AMPD2, AMT, ANAPC10, ANGEL1, ANGEL2, ANK2, ANKLE2, ANKMY2, ANKRD27, ANKRD28, ANKRD29, ANKRD30B, ANKRD63, ANO3, ANO8, ANXA6, AP1AR, AP2A2, AP2M1, AP3M1, AP3M2, AP3S1, AP4B1, AP4M1, APEH, APH1B, APLP1, APLP2, APOOL, ARCN1, ARF1, ARF3, ARF4, ARF5, ARFGAP2, ARFGAP3, ARFRP1, ARG2, ARHGAP12, ARHGAP21, ARHGAP23, ARHGAP27, ARHGAP5, ARHGDIA, ARHGEF2, ARHGEF37, ARL10, ARL15, ARL2, ARL2BP, ARL5A, ARL6IP5, ARL8A, ARL8B, ARMC1, ARMC10, ARMCX3, ARPC1A, ARPC2, ARPC3, ARPC4-TTLL3, ARPC5L, ARRB2, ART3, AS3MT, ASAH1, ASB1, ASDURF, ASL, ASPHD1, ASPHD2, ASS1, ASTN2, ATCAY, ATE1, ATG12, ATG13, ATG16L1, ATG5, ATIC, ATL1, ATL2, ATP11B, ATP13A1, ATP13A2, ATP1B3, ATP2A2, ATP2B1, ATP2B2, ATP2B3, ATP5MK, ATP5PF, ATP6AP1, ATP6V0A1, ATP6V0C, ATP6V0D1, ATP8A1, ATP9B, ATRNL1, ATRX, ATXN10, B3GALT1, B3GLCT, BABAM2, BAD, BAG6, BAIAP2, BANF1, BCAP31, BCAS3, BCAS4, BCL2L1, BCL2L2, BCR, BICD1, BLOC1S1, BLTP2, BLTP3A, BLTP3B, BLVRA, BMPR1A, BORCS6, BPNT1, BRAF, BRI3BP, BRINP1, BSDC1, BSPRY, BTBD10, BTBD8, BZW1, BZW2, C11orf96, C19orf12, C1orf50, C2CD2L, C2CD4C, C7orf25, CA8, CACNA1A, CACNA1B, CACNA1E, CACNA2D3, CACNB1, CACNB2, CACNB3, CACNB4, CACNG7, CACUL1, CADM2, CADM3, CADPS, CALB1, CALCOCO1, CALM2, CALU, CAMK1, CAMK1D, CAMK1G, CAMK2A, CAMK2B, CAMK2D, CAMK2G, CAMK4, CAMKK1, CAMKK2, CAMLG, CAMSAP2, CAP1, CAP2, CAPN7, CAPRIN1, CAPZA1, CAPZA2, CAPZB, CASK, CASTOR2, CC2D2A, CCDC124, CCDC127, CCDC134, CCDC22, CCDC28A, CCDC50, CCDC88C, CCDC91, CCNY, CCNYL1, CCS, CD180, CD200, CD47, CD55, CD82, CDC27, CDC50A, CDH11, CDH23, CDH6, CDV3, CELF1, CENPV, CEP170B, CEP41, CEP44, CES1, CFAP20, CFAP36, CGGBP1, CGN, CGREF1, CHCHD7, CHKA, CHL1, CHMP2B, CHMP3, CHMP4B, CHMP6, CHN1, CHP1, CHST15, CIAO2B, CISD1, CKB, CKMT1A, CLCN3, CLCN4, CLCN6, CLCN7, CLIP1, CLPTM1, CLUH, CMPK1, CNIH4, CNKSR2, CNNM1, CNNM2, CNNM4, CNOT3, CNOT4, CNR1, CNST, CNTN3, CNTN4, CNTNAP3, COA1, COA7, COG1, COG8, COL4A5, COMMD5, COMMD8, COMTD1, COPB1, COPB2, COPE, COPRS, COPS9, COQ3, COQ6, COQ7, CORO1C, CORO2B, CORO7-PAM16, COX18, CPLX1, CPLX2, CPLX3, CPNE1, CPNE2, CPNE5, CPNE6, CPNE7, CPT1C, CRABP1, CRABP2, CRACD, CRACDL, CRELD1, CRH, CRHBP, CRK, CRKL, CRNKL1, CRPPA, CRTAC1, CRYGD, CRYM, CRYZ, CSDC2, CSK, CSNK1G1, CSNK2A1, CSNK2A2, CSNK2B, CSTF2, CSTF2T, CTBS, CTH, CTNNBIP1, CTPS1, CTTNBP2, CUL4A, CUL5, CUTA, CXorf38, CYB5B, CYFIP2, CYP46A1, CYRIB, CYSTM1, D2HGDH, DAB1, DAB2IP, DAGLB, DBI, DCAF11, DCAF7, DCC, DCLK1, DCLK2, DCPH1, DCTN1, DCTN2, DCTN3, DCTN4, DCTN6, DCTPP1, DCUN1D2, DCUN1D3, DDHD2, DDO, DDX1, DDX18, DDX21, DDX3X, DECR1, DECR2, DENND11, DENND4C, DENND6A, DEPDC5, DERL1, DGKB, DGKE, DGKG, DGKH, DGKZ, DHODH, DHX36, DIAPH2, DIRAS2, DIS3, DLG2, DLGAP4, DMTN, DMWD, DMXL1, DNAAF10, DNAJB4, DNAJB6, DNAJC13, DNAJC16, DNAJC21, DNAJC3, DNAJC7, DNAJC9, DNASE1L1, DNM1, DNM1L, DOC2B, DOCK11, DOCK4, DOCK7, DOCK9, DOP1A, DOP1B, DPH5, DPP3, DPP6, DPY19L1, DPYSL3, DPYSL4, DPYSL5, DRD1, DSTN, DTNB, DTNBP1, DTYMK, DUT, DVL1, DYNC1LI1, DYNLL2, DYRK1A, ECHDC2, ECI2, EDC3, EDC4, EDNRB, EEFSEC, EEPD1, EFNA3, EFNB2, EFR3A, EFR3B, EFTUD2, EHD4, EIF1, EIF2S2, EIF2S3, EIF3J, EIF4ENIF1, EIF4G2, EIF4G3, EIF5, EIF6, ELMOD1, ELOB, ELP2, ELP3, EMC1, EMC10, EMC2, EMC4, EMC7, EML1, EML2, EML4, ENAH, ENO2, ENTPD3, ENTREP1, ENY2, EPB41L1, EPB41L3, EPG5, EPHA5, EPHA7, EPHB1, EPHB6, EPHX4, EPM2AIP1, EPN1, EPPK1, EPS8, ERC2, ERG28, ERGIC1, ERVK3-1, ETHE1, EXOC1, EXOC2, EXOC3, EXOC4, EXOC6, EXOC7, EXOSC4, F8A1, FABP7, FAIM2, FAM117B, FAM168A, FAM171A1, FAM171A2, FAM171B, FASN, FASTKD4, FAT3, FAXC, FBP2, FBXL16, FBXL20, FBXO7, FBXW11, FCHSD1, FCHSD2, FDPS, FERMT1, FGF12, FGFR1OP2, FHIP1B, FHIP2A, FIP1L1, FKBP1A, FKBP1B, FKBP8, FLAD1, FLRT2, FLT1, FMC1, FMR1, FNBP1, FNBP1L, FOCAD, FSD1L, FTH1, FTL, FUBP1, FUCA2, FUNDC2, FXR1, FXYD7, FYN, FYTTD1, FZD7, G6PD, GAB2, GAD1, GAK, GAN, GART, GCC2, GCDH, GCHFR, GCLC, GCLM, GDE1, GDF11, GDI1, GFOD1, GGPS1, GGT7, GIT1, GJB1, GJB2, GLCCI1, GLE1, GLIPR2, GLMN, GLOD4, GLRX3, GLS, GLS2, GLUD2, GNA11, GNAI2, GNAI3, GNAL, GNAO1, GNAQ, GNAS, GNB1, GNB2, GNB3, GNB4, GNB5, GNG7, GNL1, GNPDA1, GNPDA2, GNPNAT1, GOT1, GPAT3, GPC1, GPC5, GPD2, GPHN, GPI, GPM6A, GPM6B, GPR149, GPR151, GPR155, GPR158, GPR180, GPR37L1, GPS1, GPT2, GRB14, GREM2, GRIA4, GRIP2, GRK5, GRM2, GRM3, GRM4, GRM8, GRPEL1, GRWD1, GSKIP, GSS, GSTA4, GSTM2, GSTM3, GSTO1, GUCY1A1, GUCY1B1, GYG1, H2AZ1, H2BC15, HACD2, HACE1, HACL2, HADHA, HAGH, HARS1, HCRT, HDAC2, HDAC4, HDAC5, HDDC2, HDHD3, HEATR5B, HEBP2, HECW2, HERC2, HEXB, HGH1, HGS, HINT1, HINT3, HMBS, HMGB3, HNRNPA0, HNRNPA1, HNRNPA3, HNRNPK, HNRNPLL, HPCA, HPCAL4, HPRT1, HRAS, HS1BP3, HSBP1, HSD17B12, HSD17B7, HSDL2, HSP90B1, HTR1B, HTR2C, HTT, HYCC2, IDH2, IDI1, IDNK, IDUA, IER3IP1, IFIT5, IFT74, IFT88, IGF2R, IGFBP7, IL17RA, IMPDH1, INPP5A, INPP5F, INPP5J, INPP5K, INTS1, IPO7, IRF3, IRS2, ISLR2, ITM2B, ITPK1, ITPKA, ITPR1, ITSN1, ITSN2, JAGN1, JAK1, JAKMIP1, JAKMIP2, JMJD6, JMJD7, JPH4, KALRN, KANK3, KAT8, KATNAL1, KATNB1, KCNA1, KCNA2, KCNA4, KCNAB1, KCNAB2, KCNH1, KCNK1, KCNMA1, KCNQ2, KCNQ5, KCTD17, KIAA1549L, KIAA1671, KIF13A, KIF1A, KIF3B, KIF5C, KIFAP3, KIFBP, KIRREL3, KIT, KLC2, KLHL26, KPNA3, KPNB1, KPTN, KRT18, KRT8, KYAT3, L1CAM, L2HGDH, LACTB, LAMP5, LAMTOR1, LAMTOR2, LAMTOR3, LAMTOR5, LANCL1, LANCL2, LANCL3, LBH, LBHD2, LDAH, LDHA, LGALSL, LGI1, LGI2, LIAS, LINGO3, LIPT2, LMAN1, LMBR1, LMBRD2, LNPK, LONP2, LPCAT4, LPL, LRBA, LRFN4, LRRC14, LRRC8B, LRRC8C, LRRC8D, LRRFIP1, LRRTM1, LTN1, LUZP2, LYPD1, LYPLAL1, LYSMD1, LYST, MACF1, MACROD1, MACROD2, MAD1L1, MADD, MAL2, MANBA, MAOA, MAP1B, MAP1S, MAP2K1, MAP2K2, MAP2K4, MAP3K10, MAP3K12, MAP3K2, MAP3K5, MAP3K7, MAP4, MAPK1, MAPK11, MAPKAP1, MAPRE3, MARK2, MAST3, MAT2A, MAT2B, MATR3, MBD1, MBNL2, MCAM, MCCC1, MCM3AP, MCMBP, MCTP1, ME1, ME3, MECR, MED15, MED18, MED22, METAP2, METTL13, METTL26, MFAP1, MFF, MFN1, MFN2, MFSD6, MGLL, MGMT, MGST3, MICAL3, MID1, MIDEAS, MIEN1, MIF, MIMS2, MINDY3, MINK1, MINPP1, MIOS, MISO1, MIX23, MKLN1, MKRN2, MLF2, MMAA, MMACHC, MME, MMGT1, MMP24OS, MMRN2, MOB2, MOB4, MOCS1, MPC1, MPP2, MPPED2, MRM3, MRPS12, MSH3, MSMO1, MT-CO1, MT-ND2, MTCH2, MTFR1L, MTHFD1, MTHFR, MTHFS, MTMR1, MTMR12, MTOR, MTRF1, MTSS1, MTURN, MVD, MXRA7, MYCBP2, MYEF2, MYG1, MYL6B, MYO1B, MYO5A, MYOM1, MYRIP, MZT2B, NAA20, NAA25, NAA50, NADSYN1, NAGK, NAP1L1, NAPG, NAV1, NBEAL1, NCBP1, NCDN, NCEH1, NCK1, NCK2, NCKAP1, NCOA7, NCS1, NDEL1, NECTIN2, NEIL2, NELFB, NELL2, NENF, NETO2, NEU3, NEURL4, NEXN, NFASC, NGLY1, NHEJ1, NIP7, NIT2, NLRX1, NME1-NME2, NME3, NMNAT1, NMNAT3, NMT1, NOL3, NOLC1, NOP56, NOS1AP, NPEPPS, NPR2, NPTN, NRAS, NRBF2, NRGN, NRP1, NRP2, NRXN3, NSF, NSFL1C, NSUN5, NT5C1A, NTAQ1, NTM, NTMT1, NTNG1, NTPCR, NUDT16, NUDT19, NUDT2, NUDT21, NUP133, NUP188, NUP54, NUTF2, NWD2, NXF1, NXN, NYAP1, OGDH, OGT, OLFM1, OLR1, OPA1, OPA3, OSBP2, OSBPL10, OSBPL7, OSBPL9, OTOF, P2RX7, PACS1, PAF1, PAFAH1B3, PAIP1, PAIP2, PAK1, PAK2, PAK5, PALM2AKAP2, PALM3, PALMD, PAN2, PANK4, PANX1, PAPSS2, PARD6B, PARP2, PARS2, PARVB, PBRM1, PCBD2, PCBP1, PCDH10, PCDH7, PCDH9, PCDHAC2, PCDHGB6, PCDHGC5, PCID2, PCMT1, PCP4, PCYT1B, PDAP1, PDCD10, PDCD6, PDE10A, PDE1B, PDE2A, PDE4A, PDE6D, PDE7B, PDGFRB, PDIA3, PDIA4, PDIA6, PDK4, PDP1, PDPK1, PDXK, PDXP, PDZD2, PECAM1, PET100, PEX11B, PEX14, PEX16, PEX5, PFKP, PFN2, PGBD5, PGK2, PGP, PGRMC2, PHACTR1, PHACTR2, PHAF1, PHF2, PHF6, PHYHIP, PHYHIPL, PI4KA, PIGBOS1, PIGX, PIK3C2B, PIK3IP1, PIK3R4, PIP4P1, PIP5K1C, PIP5KL1, PITPNC1, PITPNM2, PKN1, PLA2G15, PLA2G4C, PLA2G6, PLAA, PLCB1, PLCD4, PLCL2, PLD1, PLEKHA1, PLEKHA2, PLEKHD1, PLEKHM2, PLEKHM3, PLGRKT, PLPPR4, PLXNA2, PLXNA4, PMCH, PMM2, PNKD, PNMA2, PNMA8B, PNPLA7, POFUT2, POLG2, POLR2E, POLR2K, POLR2M, POTEJ, PPA1, PPCDC, PPEF1, PPIA, PPIB, PPIF, PPIG, PPM1F, PPM1J, PPOX, PPP1CA, PPP1CB, PPP1CC, PPP1R11, PPP1R12C, PPP1R16B, PPP1R1B, PPP1R7, PPP2CA, PPP2R1A, PPP2R2A, PPP2R2D, PPP2R5C, PPP2R5D, PPP3CA, PPP3CB, PPP3R1, PPP6R1, PQBP1, PRDX2, PREP, PREX1, PRKAA2, PRKAB1, PRKAB2, PRKAG2, PRKAR1A, PRKCB, PRKCD, PRKCE, PRKCG, PRKCH, PRKCZ, PRKN, PRMT2, PRMT8, PRNP, PRPF3, PRPF4, PRRT2, PRTFDC1, PRUNE2, PRXL2A, PSMA2, PSMA5, PSMA6, PSMA7, PSMB1, PSMB3, PSMB4, PSMB6, PSMD10, PSMD4, PSMD5, PSMG3, PTAR1, PTBP2, PTGR1, PTK2B, PTMS, PTP4A1, PTP4A2, PTPN2, PTPN5, PTPN9, PTPRA, PTPRD, PTPRE, PTPRF, PTPRG, PTPRM, PTPRO, PTPRR, PTPRS, PTPRT, PTRHD1, PUM1, PWP1, PYM1, QPCT, QPRT, QSOX1, RAB11FIP2, RAB11FIP5, RAB12, RAB15, RAB22A, RAB23, RAB26, RAB28, RAB30, RAB33A, RAB39A, RAB3A, RAB3C, RAB3D, RAB5A, RAB5B, RAB5C, RAB6A, RAB6B, RAB6D, RAB8A, RAB9A, RABGAP1, RABGAP1L, RALB, RALGAPA1, RALGAPB, RANBP1, RAP1GAP, RAP2A, RAP2B, RAP2C, RAPGEF1, RAPGEF2, RAPGEF4, RAPGEF5, RASA2, RASA3, RASGRF1, RASGRF2, RASGRP2, RASSF8, RBM12, RBM17, RBM25, RBPJ, RBX1, RC3H2, RCAN1, RCN1, RCN3, RDH10, RDH13, RECK, REEP5, RELN, RERG, RETREG2, RETREG3, RETSAT, RFC5, RGS12, RGS14, RGS3, RGS7, RGS7BP, RHOA, RHOQ, RHOT1, RHOU, RIC8B, RIMS1, RIMS2, RIN1, RND2, RNF141, RNF146, RNF149, RNF34, ROBO2, ROCK2, RP2, RPA2, RPN1, RPRD1B, RPS6KA1, RPS6KA2, RPS6KA4, RRAGA, RRAGB, RRAGC, RRAGD, RSL1D1, RTCB, RTN4R, RTN4RL2, RUFY3, RUNDC3A, RUNDC3B, RUSF1, RYR2, S100A13, SACM1L, SAMD14, SAMD4A, SARM1, SCAI, SCAMP3, SCAMP4, SCAMP5, SCARB1, SCCPDH, SCIN, SCN1B, SCN2A, SCN3B, SCN4B, SCN8A, SDHC, SDSL, SEC23A, SEC31A, SEC61A1, SEC62, SEL1L, SELENOF, SELENOH, SELENOI, SEPHS1, SEPTIN11, SEPTIN5, SEPTIN6, SERINC1, SERINC5, SESN1, SESN3, SETD7, SFN, SFXN4, SH2B1, SH2D3C, SH2D5, SH3BGRL, SH3GL1, SH3GL2, SH3GLB1, SH3GLB2, SH3PXD2A, SH3PXD2B, SHC3, SHMT2, SIPA1, SLAIN2, SLC11A2, SLC16A10, SLC16A7, SLC22A17, SLC22A23, SLC24A2, SLC25A1, SLC25A15, SLC25A17, SLC25A19, SLC25A20, SLC25A23, SLC25A26, SLC25A27, SLC25A36, SLC25A42, SLC25A46, SLC26A11, SLC2A3, SLC30A1, SLC30A3, SLC32A1, SLC33A2, SLC35D3, SLC35F1, SLC35F3, SLC37A4, SLC39A6, SLC3A2, SLC43A2, SLC4A3, SLC4A8, SLC5A6, SLC6A1, SLC6A17, SLC75A1, SLC7A11, SLC7A14, SLC7A5, SLC7A8, SLC8A2, SLC9A7, SLIT2, SLITRK2, SLK, SLMAP, SMAP2, SMARCA2, SMARCD2, SMCR8, SMG6, SMG9, SMPD3, SMYD5, SNAP25, SNAP47, SNCG, SNN, SNRNP40, SNUPN, SNX27, SNX32, SON, SOS2, SPAG9, SPARC, SPARCL1, SPEG, SPHKAP, SPIRE2, SPOCK3, SPRED1, SPRYD3, SPTAN1, SPTBN1, SPTBN4, SRA1, SRGAP1, SRM, SRP54, SRP68, SRP72, SSH1, STAG1, STARD10, STARD13, STAT1, STAT2, STAT3, STAT5A, STAT5B, STAT6, STIM1, STIM2, STIMATE-MUSTN1, STK11, STK24, STK26, STK32C, STK33, STMN1, STOM, STRADB, STRIP2, STRN, STUB1, STUM, STX1B, STX2, STX8, STXBP1, STXBP4, STXBP5, STXBP5L, SUCO, SUMO1, SUN1, SUSD2, SUSD5, SV2C, SVBP, SYN2, SYN3, SYNJ2BP-COX16, SYPL1, SYT1, SYT11, SYT2, SYT3, SYT7, SZT2, TACC1, TAF9B, TALDO1, TAMM41, TANC2, TAOK3, TARS1, TATDN3, TBC1D23, TBC1D25, TBC1D9, TBCD, TBL1XR1, TBL3, TCEAL5, TCEAL6, TCEAL7, TDRKH, TENM1, TENM2, TENM3, TES, TESC, TESK1, TFRC, TGM2, THEM6, THOC5, THOC6, THOP1, THY1, TIA1, TIAM1, TICAM2, TIGAR, TIMM10, TIMM10B, TIMM21, TIMM29, TIMM9, TLCD4, TLE1, TLN2, TLNRD1, TLR2, TM6SF1, TM9SF2, TMC6, TMC7, TMEFF1, TMEM106B, TMEM11, TMEM115, TMEM120A, TMEM120B, TMEM141, TMEM143, TMEM168, TMEM177, TMEM178A, TMEM178B, TMEM184C, TMEM205, TMEM38A, TMEM41A, TMEM47, TMEM63B, TMEM9, TMEM94, TMPPE, TNC, TNFAIP2, TOMM40L, TOMM70, TOR1A, TOR1AIP2, TOR3A, TP53RK, TPBG, TPCN1, TPD52L1, TPK1, TPPP, TPPP3, TPRG1L, TRA2B, TRAF6, TRAK1, TRAPPC1, TRAPPC10, TRAPPC11, TRAPPC12, TRAPPC13, TRAPPC2, TRAPPC5, TRAPPC8, TSC1, TSC2, TSN, TSNAX, TSPAN5, TSPAN7, TSSC4, TSTD1, TTBK1, TTC27, TTC28, TTC5, TTC7B, TTC8, TUBB2B, TUBB4A, TUBB6, TUBB8, TUBG1, TUBGCP2, TUBGCP3, TXNDC15, TXNL4B, TYK2, TYRO3, U2SURP, UBE2G1, UBE2N, UBE3B, UBE3C, UBR3, UBTD2, UBXN2B, UCHL3, ULK3, UMAD1, UNC119B, UNC13A, URM1, USO1, USP12, USP20, USP32, USP33, USP8, VAMP1, VAMP7, VAV2, VDAC1, VIPAS39, VPS11, VPS13A, VPS26A, VPS26B, VPS29, VPS33A, VPS33B, VPS35, VPS35L, VPS39, VPS41, VPS50, VPS51, VPS52, VPS53, VSTM2B, VSTM2L, VWA7, VWF, WARS1, WARS2, WASHC5, WASL, WBP2, WDR13, WDR17, WDR24, WDR3, WDR37, WDR41, WDR44, WDR47, WDR48, WDR59, WDR6, WDR77, WDR82, WIPF2, WIPF3, WIPI2, WLS, WWP1, WWP2, XK, XPNPEP1, XRCC4, YIF1B, YJU2, YLPM1, YOD1, YTHDF1, YTHDF3, YWHAB, YWHAE, YWHAZ, ZC3HAV1, ZFTRAF1, ZFYVE21, ZFYVE28, ZMIZ1, ZMYND8, ZNG1B, ZNRF2, ZPR1, ZYX

Column: mmc3.xlsx-Sheet1-M2
Caption: Supplemental Data S3
Genes (491): AACS, ABAT, ABCA2, ABHD6, ACAP2, ACAT1, ACSF3, ACSL6, ADAM15, ADSL, AIFM3, AJAP1, AK4, AKT1, ALCAM, ALDH1A3, ALDH5A1, AMZ2, ANAPC1, ANK2, ANKRD54, AP3S1, AP3S2, APC, APIP, ARF6, ARFGAP1, ARFGEF3, ARFIP1, ARHGAP1, ARHGAP42, ARHGEF10, ARHGEF16, ARIH2, ARK2N, ARL1, ARPP21, ARSA, ASH2L, ASTN1, ATAD3A, ATP11A, ATP5F1C, ATP6V1B2, ATP9A, B4GALNT1, B9D1, BACE1, BAG4, BASP1, BAZ1B, BBLN, BCL2L13, BCL7B, BIRC2, BMERB1, BMPR2, BRK1, BSN, C1QTNF4, C1QTNF5, C9orf72, CA11, CA14, CACHD1, CADM1, CAMSAP3, CAPN1, CARHSP1, CARMIL2, CASK, CASKIN1, CASP3, CAV2, CBLL1, CBR4, CCDC177, CCDC51, CCDC6, CCM2, CD248, CD38, CD59, CDC42EP2, CDK18, CERS6, CHCHD3, CHCHD4, CHERP, CHGB, CHUK, CIAO1, CIAO3, CISD3, CLINT1, CNTN2, COBLL1, COCH, COMMD10, COMMD3-BMI1, COMMD9, COX7A1, CPE, CPOX, CPTP, CRIP2, CRTC1, CTBP1, CUL4B, CUTC, CXADR, CYB561, CYB5A, CYTH3, DEF6, DEGS1, DENND5B, DES, DGKA, DGUOK, DHCR7, DHRS4, DIAPH1, DKK3, DNAJC19, DNAJC5, DPP6, DTX3, DUSP22, DYNC1I2, EAPP, EFHD2, EHBP1, EI24, EIF4E, EIF4E3, ELAVL3, ELOVL1, ELP1, ELP5, EMB, EPHA4, ERBB3, ERC1, EXOC5, FA2H, FABP4, FADD, FAM120C, FAM219A, FAM234A, FIG4, FMNL1, FRMD8, FRRS1L, FTO, FUT8, GAD2, GAP43, GAREM1, GCA, GDAP1, GDPD5, GET1, GFUS, GJC2, GLOD4, GMDS, GNG8, GPD1L, GPR101, GRM7, GSR, GSTZ1, GTF3C6, HAGHL, HAPLN4, HDGFL3, HEATR6, HEBP1, HLA-E, HSD17B8, IAH1, IFFO1, IGFBP5, IMMT, INPP1, INSYN2A, INTS14, IREB2, KBTBD3, KCNC3, KCTD21, KCTD4, KDM3B, KIDINS220, KRAS, KYAT1, LCLAT1, LDB3, LIMK2, LIN7B, LINGO1, LPIN1, LSAMP, LSM2, LSM7, LYPLA1, MACO1, MAN1A1, MAP2K5, MB21D2, MBLAC1, MBLAC2, MBOAT2, MBOAT7, MCCC2, MCF2L2, MDH2, MEA1, MGST2, MIEF1, MLEC, MLH1, MMS19, MON1A, MRAS, MRI1, MRTFB, MSH6, MTCL2, MTR, MYH14, MYL6, NARS1, NBR1, NCAM1, NCSTN, NDC1, NDRG4, NDUFS7, NECAB2, NIPSNAP2, NIPSNAP3B, NPDC1, NPTX1, NPTXR, NRXN2, NTS, NUAK1, NUDT1, NUDT12, NUDT15, NUMB, NUMBL, NUP107, NUP205, NUP35, NUP62, NUP85, NUP93, OCLN, ORC3, OSBPL8, OSGEP, OSTM1, OTUD4, OXNAD1, PACSIN1, PACSIN3, PAG1, PALM, PALM2AKAP2, PAM, PAQR4, PATJ, PCDH1, PCLO, PCP4L1, PCSK1N, PCSK2, PDE12, PDF, PDK2, PDYN, PECR, PEPD, PEX5L, PHB2, PHF24, PHOSPHO1, PI4K2A, PIK3CA, PIKFYVE, PIPOX, PKIA, PLAT, PLCH2, PLEKHG3, PLPPR1, PLPPR3, POGLUT1, POLR2A, POR, PPCS, PPP1R10, PPP1R16A, PPP1R1A, PPP1R9A, PPWD1, PRKCQ, PRPF38A, PRR36, PRRT3, PRUNE2, PSEN2, PTPRN, PTPRN2, PTPRS, PYCR3, QPCTL, QRSL1, RAB1B, RAB24, RAB27A, RAB35, RAB39B, RAB9B, RABL6, RASA4, RASAL1, RBBP9, RBM12B, RBM26, RCC1, RDH14, REM2, REXO2, RGS17, RGS20, RICTOR, RIMS4, RIT2, RMND5A, RNF17, ROBO1, ROGDI, RPGR, RPH3A, RRM2B, RSF1, RTN1, RTN3, S100A1, SAMD8, SCAMP1, SCG2, SCG3, SCG5, SCN2B, SCN3A, SCRN1, SDC2, SEC14L1, SEC22B, SEC23B, SEMA3D, SEMA4A, SEPTIN3, SEPTIN8, SERPINA1, SF3B5, SF3B6, SGPL1, SGSM1, SGSM2, SH3BP5L, SIDT2, SIRPA, SLC16A1, SLC17A5, SLC22A4, SLC25A14, SLC2A13, SLC39A10, SLC39A12, SLC48A1, SLC8A1, SLC8A3, SLCO1A2, SMCHD1, SNCA, SNRPD3, SNX11, SNX7, SNX8, SORCS2, SOS1, SPAG7, SPON1, SPTLC1, SRC, SRSF11, STARD3NL, STMN3, STON2, STRBP, STX12, STX16, STX1A, STX6, STX7, SUCLG1, SUMF2, SUN2, SV2A, SVOP, SYMPK, SYN1, SYN2, SYNPR, SYT5, SYTL5, SYVN1, TAC1, TARS3, TBC1D12, TBC1D17, TBC1D7, TENM4, THTPA, TIMM17B, TIMM50, TMBIM6, TMEM181, TMEM230, TMEM263, TMEM35A, TMEM59, TMEM63A, TMEM63C, TMEM68, TMEM74B, TMEM87A, TNIK, TNPO3, TOM1L1, TOP2B, TOR1B, TPD52, TRIM32, TRRAP, TSLIG3C, TTYH3, TUSC2, UBE2D3, UBE2E1, UGDH, UMPS, UNC119, UNC45A, UPF3B, UQCRC2, USP13, USP19, USP4, VAMP2, VAPB, VAT1L, VGF, VPS16, VPS26C, VTI1A, VTI1B, WASF1, WFS1, WRNIP1, XKR4, XPNPEP3, XPOT, XPR1, YBX3, YIPF5, ZC2HC1A, ZC3HC1, ZDHHC9, ZEB2, ZFAND1, ZFPL1, ZFYVE27, ZYG11B

Column: mmc3.xlsx-Sheet1-M3
Caption: Supplemental Data S3
Genes (65): ABHD17B, ADAM22, AKR1C2, ANK3, ARHGAP44, ARID1A, ASPA, ATP1A1, BAG5, BECN1, C2CD2, CFAP298, CLASP2, CNTN1, CNTNAP1, CNTNAP2, DARS1, DLST, DNM1, EHD3, EIF3F, EIF4A1, EPB41, ESYT2, ETFDH, FGGY, GGA3, GIMAP8, GNG12, GOLGA7, GOLM1, GPC4, HCN2, HOGA1, HSD11B1, ITGA3, KCNC1, KCNC2, LMF2, LYNX1, MBD2, MDK, MEAK7, NAPA, NFASC, NIFK, NTN1, NUDT4, PIP4K2B, PPM1H, PRSS23, PTK7, RABEP1, RAMP1, RBP1, RFTN1, RHOB, SCN1A, SND1, STON1-GTF2A1L, STT3A, SULT4A1, TBC1D4, UBE2L6, UROD

Column: mmc3.xlsx-Sheet1-M4
Caption: Supplemental Data S3
Genes (222): ABCC4, ACO2, ACOT13, ADH1B, ADPRH, AFG1L, AIFM1, ANK3, AP3D1, APOO, ARHGAP32, ASCC1, ATAD3B, ATP5F1A, ATP5F1B, ATP5ME, ATP5MF-PTCD1, ATP5MJ, ATP5PB, ATP5PD, ATP5PO, ATPAF1, BBS9, BCS1L, BDH1, BSG, C1QBP, C6orf136, CD151, CD2AP, CD99L2, CLPB, CLTB, CMC2, COA3, COX4I1, COX5A, COX5B, COX6A1, COX6C, COX7A2, COX7A2L, COX7C, CPSF3, CS, CYC1, DCUN1D5, DDAH2, DIP2C, DNAJA3, DNAJC11, ECHS1, EIPR1, EMILIN1, EML3, EPHA6, FAM162A, FBXO41, FDX2, FGL2, FLNB, FLNC, FRMD5, FUCA1, GABARAPL2, GABRG2, GK, GPD1, GPN1, GRIA2, GRM1, GSDME, HAX1, HK1, HSPD1, HTRA2, IARS2, IDH3A, IDH3B, IDH3G, IFT81, IMMT, IPO4, ISCA2, ISOC2, KGD4, LETM1, LMCD1, LONP1, LRP4, LUM, LYRM4, MAGED2, MAIP1, MAPK9, MARS2, MORC3, MPC2, MT-ATP6, MT-CO2, MT-CYB, MT-ND6, MTCL3, MTX1, MYH14, MYO9B, NAPB, NDUFA10, NDUFA12, NDUFA13, NDUFA2, NDUFA3, NDUFA5, NDUFA6, NDUFA7, NDUFA8, NDUFA9, NDUFAB1, NDUFAF5, NDUFB1, NDUFB10, NDUFB11, NDUFB3, NDUFB4, NDUFB5, NDUFB8, NDUFB9, NDUFC1, NDUFC2, NDUFS1, NDUFS2, NDUFS3, NDUFS4, NDUFS5, NDUFS6, NDUFS8, NDUFV1, NDUFV2, NFS1, NHERF2, NIPSNAP1, NLGN4X, NNT, NQO1, NUP37, OXCT1, OXSM, PADI2, PCCA, PCCB, PDHB, PDK3, PET117, PGM2, PHB1, PIN1, PNPO, PRDX3, PRDX5, PRMT7, PSAT1, PSME2, PTGR3, PTPRZ1, RALGAPA2, RBM5, RMND1, RNF20, RNF41, RRBP1, S100A16, S100B, SAMM50, SARS2, SDHA, SDR39U1, SEC13, SELPLG, SFXN1, SFXN3, SLC25A10, SLC25A11, SLC25A12, SLC25A25, SLC25A3, SLC25A4, SLC25A5, SLC25A6, SLC2A5, SLC9A6, SOWAHB, SPG7, SPRYD4, SSBP1, SSH3, SUCLA2, SV2B, TAP2, THOC1, TIMM13, TIMM8A, TK2, TMEM126A, TMEM160, TPGS2, TRIP6, UBE2I, UEVLD, UQCR10, UQCRB, UQCRC1, UQCRFS1, URI1, USP16, VASP, VDAC2, VDAC3, VPS37B, VSTM2A, VWA1, WDR1, YARS2
